Paper: PMC3836631
Source: Rummagene, which extracts columns of genes from supplementary tables. Genes are given as human symbols even where the study used another organism, and not in the table's order.

Column: v1.xml-Table_1-Gene_Symbol
Genes (22): BSG, CD63, CDH11, CDH3, CEACAM4, CERCAM, CNTN5, FSTL3, HLA-A, HLA-E, HLA-G, HS3ST3B1, KRTAP22-1, LIFR, LRIG1, MICA, MICB, NAGLU, NECTIN4, PCDHA2, SGCA, ULBP2
